Paper: PMC10511606
Gene lists read by software from the paper's tables and supplementary files (Rummagene). Names were converted to human gene symbols, whatever the organism studied; row order is not kept.

Column: 12022_2023_Article_9781.nxml--mRNAs
Caption: −3.722 + (9.950 × expression level of OCLN) + (70.667 × expression level of ZNF**4**)  Diagnostic performance of selected mRNA markers to discriminate non-invasive follicular thyroid neoplasm with papillary-like nuclear features from other thyroid tumors in the validation datasetOCLNZNF423LYG1AQP5Combination of the four mRNA markers
Genes (13): AQP5, IDO1, IGF2BP3, KCNC1, LYG1, MAPT, NXPH4, OCA2, OCLN, PDE1B, PHYHD1, SRMS, ZNF423
